Paper: PMC9887465
Source: Rummagene, which extracts columns of genes from supplementary tables. Genes are given as human symbols even where the study used another organism, and not in the table's order.

Column: or-49-03-08485.nxml--Name
Caption: Moreover, gankyrin can also increase VEGF expression, which leads to HCC progression (Fig. 1A, **Table II**)  Association between PTPs and cytokinesPTPN6PTPRDCDC25APTPROPTPN11PTP1B
Genes (6): PTPRD CDC25A PTPN11 PTPRO PTPN1 PTPN6
